Paper: PMC8322336
Gene lists read by software from the paper's tables and supplementary files (Rummagene). Names were converted to human gene symbols, whatever the organism studied; row order is not kept.

Column: 42003_2021_2450_MOESM4_ESM.xlsx-Sheet2-Unnamed_1
Caption: purification coupled with mass spectrometry (AP-MS) analysis of the FIP200 protein complex (Supplementary Fig. **1**)  Supplementary Data 1
Genes (585): SVIL, PSMC5, TPM4, EFR3A, PRDX3, TSLIG3B, IARS1, ELAVL1, RPL29, C1QBP, ACTR2, AIFM1, TOLLIP, SNRPD1, GNAS, DCTN1, SNRPD3, TUT4, RIF1, TUBB1, TNPO1, CCDC40, SREK1, GNAI1, ARPC3, GIPC1, SNRPE, MTREX, MORC1, MCM7, CMBL, LRRC1, EIF4G3, SMPDL3B, AHCY, PSMB5, YWHAG, SCYL2, RCN2, TPM1, DARS1, DNMT1, RAI14, HSPA2, RPL38, FMNL2, SLC16A1, MSH6, FARP1, SLC25A11, CFL2, ARPC5, YWHAE, KIF11, MYO1B, CYP19A1, PABPC1, H2BC3, TBC1D9B, TUBA1B, DHX15, YWHAZ, TKT, UBA52, ACLY, HCK, KIF5B, RPL27, SYNCRIP, RPS19, AP1G2, EIF4B, STK38, EIF3C, SHC4, MYO1E, HSPA1L, PHB2, DCTN2, CPS1, ACTA2, MYO5B, RPL12, PSMD3, PSMD11, PSMD13, TUFM, RPL14, RPA3, SNRPD2, PRMT5, PAICS, LRRFIP2, PLCD1, NPM1, LZTR1, EIF3A, PCBP1, MACF1, SPTBN1, HNRNPH1, TPM2, BACE1, TET2, CLASP1, PSMD12, IRS4, TLE3, DCUN1D3, PHB1, EPB41L2, RAP2C, PSMC1, RBM39, RPS2, CPNE5, SMC4, RPL27A, TCP1, GNG12, MYO1D, PFDN2, RBBP4, RPL31, PSMB3, CCT5, DLD, RPL3, ALDH18A1, MYO6, TOM1, SF3B1, DNAJA1, GSN, SFXN1, SENP7, PPA1, SCRIB, RPS3A, EEPD1, IQGAP1, HSP90AA1, FLII, EIF4A1, ACTN4, SLC25A6, PIK3R1, RPS4X, USP25, NARS1, TNPO3, PALM, MYH9, LARS1, LSM14A, EPRS1, RPL23A, NACA, PIK3R2, RB1CC1, ZBTB24, ACTA1, RPS6, FARSA, CKB, PFN1, TMOD3, GNAQ, ATP5F1B, GNAO1, BSG, WASHC5, ACTN1, TIMM50, SSR4, CLASP2, CANX, TMEM109, PSMD2, TXN, PDE8A, PSMA4, VPS51, PARP1, GMPS, ARPC4, YES1, SLC7A5, RIC8A, RAB7A, RPS13, RPL8, SUN2, FAF2, HSPA4L, SSBP1, PI4KA, RPS21, TUBB, WDR6, SPINDOC, TUBB3, LARP1, DDX17, LANCL1, CAPZA1, AKAP8L, AIF1L, DCAF7, OGT, NAP1L4, PSD3, ANXA5, TALDO1, COPB2, DLST, U2AF2, UBR5, LYN, HNRNPL, BAG2, PDIA6, PKM, SF3B3, ILF2, SNAP23, LAMTOR2, CLTC, AKAP12, EEF1G, PSMC6, KHSRP, GDI2, TNRC6B, VCP, RPL7, VIM, LYZ, ARPC1A, CDC37, NCAPG, AMOT, EEF1D, IPO9, RIGI, PRPF31, CTTN, RRAS2, SLC25A13, PSMA6, MPRIP, UBTD1, YWHAH, SET, PSMB1, FLOT2, ARPC1B, GAPDH, RPS24, RPS20, HSD17B4, RSPRY1, UBAP2L, APEH, NAP1L1, VARS1, TPI1, ACTR3B, SYT7, RPS9, FASN, RPL7A, RUVBL2, HDAC8, PRKCSH, PSMC3, HADHA, SNRPB2, PSMA2, ITPR2, EEF2, RAB13, ACTR3, RPL9, TAB1, YBX3, RAP1A, EEF1A1, ARPC5L, HDX, GSTP1, RPL22, MDH2, ATP5F1A, ALDOC, COPB1, SPECC1L, FAU, LYPLA1, PRDX1, COPA, SRP19, CKAP4, ULBP2, ATP1A1, LEKR1, RPL11, UBE2N, RBM10, TAB3, SSB, SLC25A5, ZNF433, IPO5, MYO1C, CCT3, RPLP1, TWF2, CCNY, GNA11, TUBB6, CPSF6, SUPT16H, PSPC1, SYNGAP1, ATG101, HNRNPU, ATAD3A, MARCKS, WRNIP1, CDK12, IFT27, EIF3F, LDHA, HSPD1, TOM1L2, RPL35, LRP12, MT-CO2, PPM1A, IGF2BP1, CAPZA2, MYO1A, RIOK1, MTHFD1, RPL19, CFL1, EFTUD2, PGD, EEF1B2, EIF2AK2, DDB1, EMC2, RPS14, EPB41, STK38L, CORO1C, DDX60, HNRNPCL1, CCT8, DHX9, RPS18, ALYREF, YBX1, MYH11, KCTD5, RAP2A, FBN1, SLC1A5, UNC5C, PUF60, AHNAK, EIF3B, EIF3D, PAG1, GNAI2, ATP2A1, TMPO, XRCC6, HSPA5, CCT2, MARCKSL1, RPS25, TRAP1, MYO5A, RPL24, GOLGA3, HADHB, ZNF627, RPS3, YWHAQ, OTUD4, RPA1, HSP90AB1, CLNS1A, EFR3B, NCKIPSD, EIF3L, UNC45A, HSPA9, TRIM28, SLC25A4, CCT7, TACC1, HNRNPM, ENO1, LDHB, PACSIN3, TFG, GLUD1, EWSR1, ACTB, MYL6B, GRK6, ARPC2, EPB41L3, PFKFB3, STK39, HSPA1A, NONO, RACK1, RANBP1, MAP1B, HNRNPC, CTNNA1, KPNA2, TUBA1A, FUS, EIF4A3, KTN1, ATG13, PRKACA, HSPA6, RPA2, SAA2, GAR1, CD59, TLR7, RPS28, RUVBL1, KPNB1, PRPH, RPN1, RARS1, SLC25A3, DSG2, RPL18, RPN2, COL1A1, NUP188, MYH6, ANKRD26, FLOT1, PSMC4, XRN2, CCNYL1, ECPAS, SPTAN1, TTC7B, PRDX6, ALDH3A2, RRAS, LIMA1, ACTBL2, ATP5F1C, KCTD17, LBR, DDOST, PRKDC, CAD, RPL13, PRSS1, TPM3, CAND1, RPS23, MAP3K7, RPL10A, DKC1, WDR77, PCBP2, MME, HSD17B10, HSPA8, DLAT, HNRNPF, CSE1L, RPS7, CP, RRAGC, GPI, OBI1, ALDOA, RP2, SNRPF, UBA1, DDX21, RPL4, DES, CCT6B, GNB1, SEPTIN9, ULK1, EIF3E, CCT6A, XRCC5, FLNA, RAP2B, PWP2, RPS5, HSPE1, RPL23, FYN, NUCLEOLIN, ARF1, HYCC1, TLN1, HSP90B1, SERBP1, GNAI3, PSMD14, MYL6, HNRNPR, SLC3A2, YWHAB, DNAJA3, DYNC1H1, MRPS17, PPIA, LUC7L3, SRC, GNAZ, ACTR1A, HNRNPD, RPS26, IPO4, HSPA4, SPIN1, ST13, GANAB, MTDH, HNRNPK, PRKAR1A, RPP38, XPO1, PTK7, PDS5B, CAPN5, CEP70, RPLP0, BASP1, CALM1, LAMTOR3, PFN2, MYH14, UBTD2, DAZAP1, RPS16, TUBB2A, RPS15A, STOML2, GNG7, VDAC1, PEX1, MAT2B, G3BP1, HNRNPA2B1, CAPZB, LRPPRC, KARS1, MYCBP, HNRNPH3, MYH10, STIP1, SHMT1, LAMTOR1, UQCRC2, RAB1A, PHGDH, GLIPR2, PSMA3, CKMT1A, ALMS1, PSMB6, RPS8, MATR3
